Gene lists read by software from the paper's tables and supplementary files (Rummagene). Names were converted to human gene symbols, whatever the organism studied; row order is not kept.

Genes (174): KLK4, GOLGA4, KRT8, HMGCS2, SREBF2, CDO1, ABCA1, FDPS, LTA4H, NCAPD3, NKX3-1, TSC22D3, CLTC, CENPN, PDK1, NFKBIA, TMED10, CXCR4, ZBTB10, IGF1R, ZNF189, PLCB1, RHOU, STARD4, WIPI1, LRRFIP2, PLPP1, IRS2, PLD1, KLK3, SMS, EAF2, HSP90B1, STK39, ALDH1A3, CAMKK2, MVK, JAG1, FYN, AZGP1, ACSL3, MAK, LRIG1, SLC45A3, LDLR, THBS1, ORM2, EBP, GCH1, FASN, ATP1A1, HTRA1, APOC1, SCD, GPX8, SEC22C, TNFRSF12A, HPGD, HOMER2, CYB5B, HPN, IGFBP5, DHCR24, GUCY1A1, ELL2, FKBP5, PLCL1, TNFAIP8, DNM1L, PIK3R3, PRSS23, FDFT1, PGC, TSC22D1, NIBAN1, B2M, VWF, SGK1, TSPAN8, ACKR3, SPOCK1, STEAP4, OLFM1, B4GALT1, F12, KRT19, ZBTB16, PDK3, SERPING1, PGM3, HMGCR, SH2B2, MAF, ADAMTS1, ABHD2, PMEPA1, VAV3, CCNE1, SLC26A2, LPL, SFN, LIFR, SPDEF, P2RY1, MMP10, HSPA2, HMGCS1, TIPARP, GBF1, TCHH, CHKA, RAB27A, MVD, MAPK10, INSIG1, IDI1, DCT, BMPR1B, CPEB2, DBI, CDKN2B, CD9, TRIB1, CYP2U1, GLDC, MAP7D1, KLK2, NTRK3, SPCS3, FZD5, F8, ELOVL5, CDK6, IQGAP2, ACACA, GRK2, FADS2, NDRG1, IL6ST, PIAS1, ERRFI1, OCRL, OTULINL, PTEN, HERC3, KRT18, TPD52, FADS1, RPN1, MME, RAB4A, SNAI2, MYL12A, AMIGO2, F5, NSDHL, VIPR1, CFL1, ACAT2, TMPRSS2, CITED2, SEC24D, COPB2, PAK1IP1, CAMK2N1, UAP1, CALR, VAPA, GPX3, APPBP2, DHCR7, DPP4, ENDOD1, ABCC4
Column: 41467_2024_52032_MOESM7_ESM.xlsx-Fig_1-Unnamed_1

Genes (152): CDC6, CDKN3, GINS1, TONSL, FIGNL1, MCM7, PAICS, E2F1, MCM5, PLEKHG2, FSCN1, MDC1, CDKN1A, RRM2, DNA2, CDC25A, BRIP1, MCM8, HIP1, RMI2, RFC5, CDCA3, CLSPN, RAD54L, PSMC3IP, RFC2, EGF, ASF1B, LMNB1, FEN1, CDCA5, UBE2T, MICAL2, LRRC45, FANCD2, XRCC3, DKC1, KIF5B, ERCC6L, POLQ, KCNN2, CDC45, UBE2C, CDT1, PRKDC, TIMELESS, KIF4A, RRM1, TMPO, KIF22, SLC12A2, MASTL, LRP8, CDC42EP2, FOXM1, SPC24, ANLN, UHRF1, DONSON, LYPD6, LOXL4, TK1, GSN, MYO1E, ORC6, FGD4, CHEK1, KIF15, MYBL2, SPC25, FGD6, TAOK2, ATAD2, NET1, EZH2, MCM2, ZNF367, TICRR, E2F8, RFC3, MT2A, SAP30, UBE2S, CENPU, BUB1B, MEGF6, CCND1, TYMS, GINS4, CDC7, E2F2, DSN1, FAM111B, PCNA, NCAPG2, HELLS, CCNE2, CENPE, SQLE, XRCC2, ORC1, TUBG1, GINS2, BRCA1, TUBGCP5, CHAF1B, TUBB, TRANK1, MCM6, H2AX, LIG1, PBK, MKI67, ZWILCH, ATAD5, DPYSL5, KNTC1, LRPPRC, CHAF1A, POLE2, COL26A1, CDK1, CAPZB, SUV39H1, MEIS2, SHCBP1, BLM, BRCA2, TP53, PLK4, MELK, MYH9, MCM4, FANCI, MCM10, CDCA7, HES6, RAD51AP1, WDHD1, MMS22L, ZWINT, NCAPH, MCM3, POLD1, POLA2, RECQL4, SPOCK3, WEE1, KNL1, EXO1, STIL, CENPK
Column: 41467_2024_52032_MOESM7_ESM.xlsx-Fig_1-Unnamed_15

Paper: PMC11371910
